Paper: PMC12284710
Gene lists read by software from the paper's tables and supplementary files (Rummagene). Names were converted to human gene symbols, whatever the organism studied; row order is not kept.

Column: mmc1.xlsx-TableS3-Unnamed_1
Genes (290): FOXJ3, PSMB9, TAP2, LST1, CPTP, ZBTB46, ERBB3, AMT, MSH5, INAVA, BAK1, PRRC2A, LY6K, ARHGAP15, FAM120A, SPATS2L, STMN3, MAST3, RERE, GATB, MAU2, PRKCB, DLD, EHMT2, SYNGAP1, ATF6B, RAD51, PBX2, MUC22, HLA-DQB1, SLC17A4, NCAM1, TTC12, TAFA2, RERG, SOCS1, ZNF101, HLA-DQA2, H3C3, COMMD7, SIK3, ZKSCAN8, TNXB, DDX6, BMPR1B, ZKSCAN3, DDX17, GCKR, TOX, H1-5, LGR4, SAPCD1, DLST, NCR3, GTPBP1, AIF1, ELN, FHIP1A, PSMG1, SIDT2, TCTA, RNF123, ETFA, HSPA6, MRPS14, MEF2B, TRIM40, ZSCAN12, H4C8, PSORS1C1, SLC35G6, PCLO, IP6K3, ZC3H8, DCC, ABT1, HLA-DOB, HLA-C, DVL1, IRF5, GPX1, C6orf47, MICA, NR1D2, RAD51B, PITPNM2, ZNF322, KIF21B, ZNF48, POLR2A, SDCBP, SMYD2, ERC1, GRK4, BORCS8-MEF2B, LSM2, HERC4, HSPA1L, DDAH2, H4C1, GGNBP2, DENND1B, H2AC6, UBXN2B, TRAF3, ATP6V1G2, MED12L, BTN2A2, ZSCAN26, PPT2, TRIM38, PROX2, RMDN3, MLLT10, AAGAB, SPPL3, ZC3H7B, IRF2BP1, H3C11, APEH, PTK7, ARFRP1, RTEL1, WHR1, BTN3A2, MPHOSPH9, ZDHHC21, POU5F1, ABCG5, RORC, ERC2, TOB2, HLA-B, SKAP1, ZPBP2, NOD2, OASL, H2BC11, SKIC2, AFAP1, H2AC16, MXRA8, FAM227A, PLCE1, BSN, NELFE, OR2B2, AGPAT1, AGER, TSBP1, CBY1, HOXB5, KNL1, PBX4, IQCJ-SCHIP1, DMC1, PHGR1, TRMT112, NFKBIA, PLCL1, TM4SF4, SUN2, ZNF165, SLC9B1, CACNA1S, RANGAP1, SLC44A4, ERAP1, HLA-DRB1, SLC17A3, MCCD1, H2BC15, SLC17A1, MYT1, ZSCAN16, IL10, ZSCAN31, GPSM3, LCORL, PHF1, TRIM31, ZBTB9, STAU2, GPANK1, H2BC13, FIBP, LAMA2, ZNF365, SUGP1, TEF, TOMM22, ZGPAT, IL12RB2, FOXP1, TNFRSF6B, HMGN4, BTNL2, PSORS1C2, EFEMP1, LTA, NOP14, ZKSCAN4, NKAPL, PWWP2A, TCF4, WDR12, BMAL1, SLC2A4RG, BTN2A1, VARS1, HLA-DQA1, MICB, LNPEP, PHF2, NBEAL1, HLA-DRA, RARB, CRISPLD2, DDX39B, RABGAP1L, EMSY, HLA-DQB2, BAG6, PRKG1, CACNA1H, H2AC12, NAV1, RNF5, TNF, MST1, RPUSD2, RHOA, ITGB3, FOXP2, P2RY12, H2BC12, FOSL1, ZSCAN9, CFB, PGBD1, C3orf62, GTF2I, OTUD3, TAPBP, SIRT1, POM121L2, JAK2, RIN3, ZBTB22, BRD2, VWA7, CALU, LIME1, AFF3, GATAD2A, TMEM266, LIN7C, LIN28B, CTSW, ZBTB4, HCN3, STIM2, BDNF, NICN1, PUS10, MAPKAP1, ZBTB12, H2BC5, JMJD1C, ATP1B1, CSNK2B, DAG1, BTN1A1, PSCA, HLA-G, USP4, NOTCH4, IL23R, H4C13, CDHR4, MYL11, NKX2-3, DCLK2, SCAPER, NEO1, JOSD1, MACIR, HLA-A, C2, GMEB2

Column: mmc1.xlsx-TableS4-Unnamed_1
Genes (1956): ADGRA1, KIR2DS4, MSANTD1, CACYBP, ZKSCAN4, C17orf107, LRMDA, SGIP1, TRIM27, HIVEP2, AUTS2, HGS, ARHGAP27, MYPN, CDK4, SOCS1, LRPPRC, CHMP6, STK24, OPN3, H1-6, ZNF367, TMUB2, NOB1, ESRRG, SNAPC4, CHRNB2, LY6G6C, SH2B1, USP28, NOX4, ARMC9, KDM3B, PHF5A, PYY, DPYSL4, P4HA2, IQSEC3, NMT1, ZNF839, ASGR2, CAD, EWSR1, TBC1D10A, RPS6KA5, IRF2BP1, WNT7A, STAU2, NUDCD1, MYLK, TGFBR3, EGFL8, H1-2, UQCC2, DAPP1, HYAL1, TUBB3, MST1R, RANBP10, AGBL2, IQCH, PRR23E, CELF4, HLA-C, HSPE1, CYB5A, KLHDC8B, APOBR, DIRAS1, KRT222, TRAF3, RBBP6, NFATC3, ARID5B, CRHR1, TRMT112, CDC37, TRIP12, ANAPC16, EFS, SYN2, MED1, LRRC24, ZNF100, HAMP, ZNF580, ZC3H7B, P2RY12, PFKFB4, BTN3A2, PKHD1, ASIC4, SBNO1, SCYL1, TSFM, OR2B2, PSTPIP1, PTPN18, PLA2G4F, ATP2A1, HILPDA, DNAJC12, ZNF771, STK17A, STN1, IL27, MAP3K8, HPCA, GIGYF2, SCAPER, KBTBD4, PLA2G2E, AK5, H2BC17, CD68, SPAG16, PMPCB, CDC42, XKR6, GPM6A, DYNLL2, IFNAR2, PTPRD, SH3BP5, ABCG5, HOXA10, OLR1, PFDN6, PBX4, MED18, TMEM266, RAPH1, TIMP4, SMARCC2, IL1R2, PTN, NR1D2, DISP2, TNNC1, FAM184A, CAB39, ZNF587, FSIP1, LHX8, CTNNA2, IL23R, DRG2, RAP1A, DLG2, HFE, RDH14, PDIA4, FMNL3, INPP5E, ANTXR2, MOGS, ANKDD1B, CYP2C19, NFIB, ZBTB46, C8orf44-SGK3, ZNRD2, FADD, HLA-DRA, H2BC15, CCL21, GRK6, CHRNE, RFTN2, SPPL2C, TET2, KCNMB4, NIPBL, ATF6B, ST8SIA4, PHC2, STARD3, LRFN5, CUTA, EXOC3L2, MRPL33, BTBD2, ARHGAP1, RABGAP1L, HSPA6, IFITM2, SUPT7L, TAFA2, FNIP2, ZEB2, UPB1, SEMA3F, ADAMTS18, MIEF1, SWI5, CDC23, ERBB4, PLCG2, NFE2L3, ATP11B, IP6K3, FOXJ3, ANKH, PCDHA3, PIEZO2, H2AC6, MYPOP, TSBP1, MXD4, ZBTB20, LRRC25, USP4, TCF25, SBK1, CRISPLD2, FBXL20, SLC27A3, RASIP1, STARD13, SKIC2, FUT2, SV2B, BRSK2, SLC38A3, TMED1, CSPP1, TRIM71, TREH, RHOBTB2, TUFM, IKZF4, MED19, RAPGEF4, CCNA2, GPX6, SNAPC5, ADCY5, TCF19, CFDP1, ACADS, POU2AF1, NBAS, UGT1A7, CXADR, LAMC1, GALNTL6, ANKK1, GPR18, RHOA, ACSF3, CDC14B, ATXN2, MAD1L1, H2AZ1, PPIC, RCN2, PGBD1, SF3B1, MON1A, DNMT3A, HLX, SKP2, ZGPAT, ABHD16A, GPX5, SLC9B2, KANSL2, SLC25A28, PSMD3, ECE2, ARIH2, H3C12, WNT4, PPP2R3C, BTN3A1, KIAA0408, SLC4A8, DENND1B, AKAP9, MAML3, RBFOX1, MEF2B, PPP1R14A, GBF1, DNM1, NCR3, CELF2, VAV2, CCDC18, CBY1, NCOA7, CKMT1B, CHMP3, SLMAP, CNTNAP2, KNL1, PPP1R16A, BMAL1, NOD2, RUBCNL, RBM6, TTC1, BCHE, SLC35D1, HES7, SPHKAP, LRRC17, SAPCD1, TRNAU1AP, H3C6, SPRY2, DAP, DIS3L, GFRA3, NFE2L1, RTEL1, MAU2, INVS, NEMP2, TNPO3, POLR3C, SNX2, TRIM40, PPT2, RBSN, ARID4A, TRIM26, DNLZ, KIF2A, CPNE4, MYCL, VSTM4, TM4SF19, LRRC3B, HROB, REV3L, CCDC171, NUP160, ZNF48, SP4, HIPK1, GIPC2, NPTX1, HNRNPH3, GPX1, PCSK7, TXNDC9, H2BC13, CYP7B1, CD300E, RERE, IQCJ, PRR16, LMAN2, RPL6, CCT7, AAGAB, HEXIM2, PLA2G1B, IL19, NALF1, RXRB, IL12A, COP1, TCTA, TMX2, NDST2, PRRG4, STH, ADAM15, CTSH, CC2D2B, KRT24, SF3A1, ZNF597, CCDC83, CAMKK2, PTPRF, GNS, IGSF10, ADGRB3, ADGRG6, UBLCP1, UGT1A5, MED27, BTN1A1, TCHH, DYNC2LI1, MARS2, LEO1, RMI2, SENP3, CLEC16A, VIPR2, TXK, NRIP3, CTDSP2, FNBP4, TMEM26, CAMKV, FOSL1, TNNI3K, PXK, ROBO1, PRXL2B, WDR5B, BCAR1, CSRNP3, SLC9A3, MAP2K1, LY6G5C, CPA6, MAP3K9, TSPOAP1, DAXX, HACL1, NDST4, MST1, ARHGAP39, SOX7, METTL9, AP3B2, ODF2L, PLEKHA5, UBE2D3, MXD1, PSMB9, TMEM107, PINX1, SPINT2, RECQL4, XBP1, TMEM161B, BACE2, SNX8, KIZ, CCDC73, KCTD9, LST1, TFEB, MAGI1, NQO1, DHX16, LNX1, ADGRB2, CNOT4, TSC22D2, JMJD1C, SLC35B1, TNIK, NCMAP, DVL1, CSNK2B, RALY, GMEB2, TOX, DCLK2, ASXL3, LSM12, MLH3, ENO3, VPS52, RNF5, EFR3B, FNDC5, EIF3K, REEP3, ATG13, OR5V1, ARL6IP4, MSANTD4, TLX2, TRIM15, APBA1, HSPE1-MOB4, MYO19, NCOA5, USF2, PRMT2, HLA-DOB, CD40, ZNF3, GIPR, ZSCAN16, GCKR, VWA7, NOTCH4, ZBED8L, STAT4, CAND1, SPRED1, CALD1, UBE2Z, SGK3, DNALI1, ARMC10, KCNC4, RIMS2, RBM5, CALN1, NACC2, BTN2A2, POU5F1, ARPP21, SHISA6, TCF12, GTF2I, HOXB1, ZC2HC1C, SH2B3, RPS21, PHGR1, NRDC, SLC26A3, POM121C, ZC3HAV1, TMEM39A, TAP1, ABCB4, G6PC3, PDE4A, ANKIB1, PCBP3, FOXA3, DAB1, ENKD1, EHMT2, MAN2A1, HDAC5, LRRK1, DCAF7, FPGT-TNNI3K, NCF2, PMPCA, BPIFA3, SUOX, RAPSN, MYBPC3, MMAB, DNAJC5G, LY6G6D, EID3, SLC7A6, FBP2, NOVA1, ERC2, TRUB1, MUC22, FAM177A1, DMPK, ZRANB1, NR1H3, EHBP1L1, ADPGK, WNT11, OR12D3, DHRS11, DHX36, TNFSF4, PCYT1A, PLXDC2, IL7R, DHX32, GHDC, TMED5, APOB, PSKH1, KCNV2, MCRS1, RAB3GAP1, ACAN, CKM, DOK7, SDAD1, COA1, DIO3, USP6, PDE4B, LBH, FIBP, TM4SF4, BMP4, SCIMP, FAM76B, PDS5B, VWA5B2, TRIM10, SNRPC, HLA-E, LBX2, DCAF16, GABBR1, ARRB2, RNF144A, FTSJ3, EFEMP2, RHOT2, APEH, CSNK1G2, ICOSLG, OGA, PSD, IPO9, MPIG6B, SAMD8, LOXL1, COL6A2, COPZ2, AKAP6, CD2BP2, FAM185A, ATAD1, RCBTB1, GNA12, DQX1, CALCA, PGPEP1, ABCB9, LCORL, DDX28, TTC34, ZFTRAF1, VPS33B, PLCL1, STMN3, SKIDA1, CERT1, LCOR, PSMB10, FXR2, SREK1IP1, SPHK2, NAA25, SALL1, RPSA, ANKUB1, WDR38, CHMP7, FOLH1, CPS1, FOXP2, PAX6, CUEDC2, ZSCAN26, OR5B3, LY6G5B, SDK2, ZDHHC5, INSR, DDAH2, JOSD1, RFXANK, BMP8A, SLC17A1, DLGAP5, TFDP2, CCDC88B, CLIP2, APOE, CDH22, RPS6KB1, HSPD1, SERPING1, SEC24C, CPNE7, MSRB3, ARPC5L, C6orf47, DCAF5, GNG7, TBX21, WWP2, NRM, RABEPK, CMIP, DAG1, PTPRT, GPSM3, FBXL17, UNC79, MRGPRD, MRPS14, PCDHA2, MAPKAPK5, C3orf62, HOXB5, FAM227A, CDK2AP1, MET, IRF3, PPP4R3B, DALRD3, ZNHIT3, KIF26B, UBTF, AP1M1, SERBP1, MUC21, PCGF3, ZNF784, DHX30, TLCD5, GPR146, REC114, FOXH1, NT5C3A, CRTAC1, COL5A3, SPMIP2, ASCC3, LIN7C, STK32C, TNXB, NPC1, CYP27B1, FBXL16, DDX20, DXO, CIMIP7, ERAP2, RNF26, IRF7, SEMA6D, BCL11A, ITGA1, PELO, FTCD, HAND1, POM121L2, FIGN, SDCCAG8, BDNF, TOP2B, DEPDC1, SULT1A2, HLA-DOA, CSPG5, KRIT1, ZBTB12, TMED10, BCL2L12, BRD2, UBXN7, ALAS1, CRTC1, TRPS1, IHO1, RILPL2, PTCD1, TMEM163, ZNF311, STAB1, RPL15, PHACTR1, WBP1, MAST4, HS6ST3, ZSCAN31, STX10, H2BC11, GPR139, SIRT4, UROS, NCAPG, AHCYL1, SLC44A4, PIK3R3, EVI5, NEUROD1, HIVEP3, MBD5, OR10AD1, AGBL1, SKAP1, EEFSEC, TNFSF12-TNFSF13, SCAND3, MIX23, FRAT1, KMT2A, CD80, NFKB1, TNP2, GATD3, CADM2, SLC17A4, MED21, HCN3, MTCL3, WDR70, TNFRSF6B, PTPRN2, IL15, RAB5B, SDK1, DRD2, CASP6, BTNL2, ZNF831, UQCC1, PCSK5, ATP6V1G2, PSMB8, NF1, NRBF2, SLC7A6OS, SP2, IGF2BP1, IP6K1, ERBB3, PBX3, SUN2, ZNF184, TWF2, CD248, H3C3, XKR9, FGF11, ST6GALNAC3, THEM4, BAK1, SEC16A, NOP14, SIX5, IFT57, LNPEP, ARID1B, DDX39B, ELAVL2, METTL14, H2AC4, EMSY, TNRC6A, VCAN, RCCD1, ENTR1, PGAP3, SPEG, LMX1B, LYNX1, DIP2A, ACTN1, LY6G6F, PSMB7, PITPNM2, UGT1A6, TBKBP1, TMEM106B, BTN3A3, ABI2, LRRC14, IP6K2, NOTUM, UGT1A9, EVI2B, OPN1SW, KLHL32, H2AC16, OR11A1, CDH13, KDM4A, ROBO2, ASB16, CYP7A1, SNORC, ETFDH, GABPA, DDIT4L, SLC4A10, METTL1, DNAJC1, IGDCC3, ADGRV1, ASH1L, SNX10, CENPW, NANS, SPATS2L, MPDU1, BCL9L, EDEM3, CUX2, ACO2, BRD8, ZNF260, TGFBRAP1, SIRAL2, SGF29, PGC, ZNF594, MAN1A2, SIDT1, HLA-DMA, GDF5, FBXO45, ZDHHC21, PRKG1, CWC27, IMPDH2, CARF, BST2, GSE1, MED12L, ACYP1, GRM8, SIK2, PRKD1, ACTR5, EAF1, THRA, CCR6, P2RY14, IL2, ARHGAP31, H3C11, PCDH17, NUDT12, YARS1, WNT5A, TMEM116, EXOC3L4, IVD, WDR54, KIFC1, SNX16, CYP21A2, HHIP, ELMO1, TCAP, IL2RB, SNX17, LRFN2, SPIB, AIF1, POP5, PURG, KLHL41, PNMT, SULT2A1, LRRC3C, TPP2, PRR7, TNFSF13, NEO1, CDK12, PRKAR2A, HLA-DQA1, BBS4, ZNF701, MARF1, MLN, PPM1K, SIRT1, SCN2A, SLCO3A1, TMEM170A, TTLL11, NYAP2, SLC2A11, CTSW, ELFN1, GPR158, UBA7, CATSPERZ, QPCTL, PHF1, MORN2, ACAD10, DDX17, TSKU, FADS1, FADS2, SHISAL2B, TRMT1L, COL6A1, BORCS8, DNAJB14, IER3, PRADC1, KPNA2, SGSM3, EIF2B4, RORC, SLC51A, STRIP1, ZNF101, PLEKHG1, TIE1, PDHB, TERF1, CSMD1, PDE1C, ZKSCAN8, BMERB1, GMIP, EXOSC9, KLF3, UGT1A4, DUS2, CHRNA4, NEIL2, FTO, NCAN, ITGAL, AURKAIP1, ELN, MTMR2, TOMM5, SLC2A4RG, PSMG1, PCCA, KPNB1, PRIMA1, CALCB, TSC1, WRN, HACD2, SHISA4, SGCD, YEATS4, HMGN4, ILRUN, CCS, P4HTM, ERC1, SORCS3, FSCN2, CLYBL, CRIM1, FBXL5, IL18RAP, RPTN, LYSMD2, ARHGAP15, AMBRA1, ICA1L, H1-7, CARD9, NAGS, MTMR9, CISD2, KANSL1L, RMDN3, BTBD7, OR5B17, SUGP1, CHML, PRMT6, PDP1, KIF5A, TNFAIP3, TMCO4, FERMT3, S100A10, EXD2, GNAT1, ZNF587B, PNPLA3, DDX27, RING1, ATP5MF-PTCD1, CDHR4, RGS7BP, TRIM38, NSMAF, MADD, MUCL3, NIPSNAP1, MFAP4, DOCK9, GLCE, WDR6, AMZ1, TNF, FASTKD4, FAM170B, WDR20, MXRA8, COX15, MIER1, DLST, MLLT10, TYMP, MPV17, PRMT7, COL11A1, IL12RB1, NEGR1, ITGA4, SELENOH, CLK2, HNF1A, ABCA1, ZBTB9, INSL6, ICAM1, ZBTB37, GPX4, PNPT1, GPT, CUL9, HSD17B12, ATP5MC1, RTRAF, LYZL4, PPP1R42, DCXR, NCOA4, DDX42, RPUSD2, LLGL2, TTLL6, MAPT, FCRL3, ARFRP1, P2RY13, EFEMP1, CFB, TPCN2, NCKIPSD, AGAP2, ENPP2, CPLX2, MYBPC2, ZNF768, LGALS3, LUZP2, LTBP1, CELF1, SMYD2, ARHGEF15, H2BC9, RNF215, MPHOSPH9, C6orf136, DCN, ATXN7L3, IL10, TEX29, MAPRE1, RAD51, RPL35, CYP51A1, DR1, SLC39A8, H3C2, NPM1, UGT3A1, UBAC2, AKIRIN2, RNF103-CHMP3, HMGCR, ZSCAN9, RNF123, B3GLCT, NSF, RETNLB, CDK2, LAMA2, MYL11, ALOX5AP, RNF19B, PBX2, FAM135B, JAK1, MSRA, LRP8, ATP6V0B, CCHCR1, KCND3, LRP1B, PRRC2C, BLTP3A, NFAM1, WT1, DHX35, CTNND1, LCMT2, LYPLAL1, DMXL1, PHRF1, CHCHD3, TNKS, PSORS1C1, CCDC142, RHOBTB1, SLC35F3, SYNGAP1, POLR3H, HLA-DRB1, CCDC32, EVA1B, CFAP58, ABCG4, NAB1, MCUB, RAD51B, NLGN2, GATAD2A, PAXIP1, TRIM14, UBXN2B, PLEKHM1, SAMM50, ARFGEF1, FCGR2A, MAP3K3, SHBG, GLRB, CDKN2A, PUS10, LYSMD4, TNRC6B, QRICH1, KIF20A, CAMKMT, RAB30, GPR87, NICN1, SETDB1, NAPEPLD, MAP3K11, DUSP6, PTK7, ENTPD1, ZNF408, GRM5, SKOR2, SLC23A2, ALDH2, LRBA, RNF103, DCDC1, NAA38, GRIA1, ZNF322, BORCS8-MEF2B, HLA-DRB5, AURKC, MEIOSIN, H2BC5, GPR183, RIPOR1, BAP1, FCF1, SEC14L4, ZBTB7B, GPN1, NRXN1, GFOD2, KIT, ING5, BCL7C, STAT5B, MPV17L2, PNPO, PDZRN4, IRAG1, CSF3, GNL2, CENPE, AVIL, OLFM3, STIM2, GSDMA, MRPL20, PTPRC, WFIKKN1, SWT1, TAGLN, ANKRD9, CACNA2D4, ATAT1, SHE, C1QL3, ZNF316, MTRFR, TMEM267, RFNG, TRAFD1, UBE2E1, CEP170, DCST2, HSD17B8, ISL2, CALU, MSTO1, PWWP2A, BNC2, RPP21, ERP44, HLA-DQA2, PABPC4, DPEP1, MEIS1, RBM4B, MCM6, RGS9BP, RAB3IP, PGAM1, CDC25C, BTD, APOM, STRADA, CCDC47, WDR46, RBFA, SCN9A, TCP11, ABO, CNTNAP5, ARL17A, RC3H1, CENPT, PTPRO, INO80, MAST3, ZNF644, CBX1, PSMC1, HCLS1, WDFY4, GAS7, TMBIM6, TNFSF12, CPTP, BOLL, DYNLL1, CACNA1D, KCNS2, SNX24, YIPF4, GTPBP1, RLIG1, INO80B, FREM1, CSMD2, SCAI, SNX20, TNFRSF1A, MRAS, SKOR1, MTF2, TTC8, GGNBP2, KCNH3, SDCBP, ITIH3, PSCA, THBS4, RGL2, SLC4A1, ATP1B1, MICB, SREBF2, TMPRSS2, NIBAN1, H2BC12, TCTN3, GPATCH1, KATNAL2, ZBTB22, H4C8, MSH5, ZNF365, GRK4, SBSPON, PRKCB, YIF1B, ZFP57, OTUD3, GUK1, MFSD6, CEP57, KANSL1, RBKS, CACNA1H, MIA, LRRC37A2, NTNG2, ATF4, PRSS8, GLYCTK, CLN3, PHIP, PAIP1, TTL, TTC31, HTR2B, QPRT, ILDR2, UGT1A3, WDR12, NTM, FIBCD1, CFHR2, PLCL2, INTU, AGER, STK4, BAG1, UGT1A8, GRHPR, DIAPH3, BMPR1B, CERS4, DECR2, IL12B, A3GALT2, COL11A2, TTC39B, DMC1, LIME1, IPO11, OPCML, MMEL1, TEF, ATOH7, RHPN2, MACIR, WHR1, UTRN, ZWILCH, PTPN11, ARL4C, SLC4A1AP, TRAIP, CTNNA3, OSER1, ETFA, TMEM67, PPID, TYK2, UBE2W, IQCJ-SCHIP1, ZKSCAN5, NDFIP1, IL20RA, TJP2, DDX6, SCAMP3, ASTN2, FANK1, DUSP16, C4B, CHCHD10, NLRC4, TCHHL1, SRF, HSPA1A, EVI2A, ATP5MF, NACC1, CHRNB1, RIN3, DLD, GPS1, CORO1A, CHST15, PRR15L, CEP290, CTC1, TRIM55, ST3GAL3, ADK, RAPGEFL1, CACFD1, REV1, COLQ, VARS1, IDUA, ITPR3, MAPKAP1, FBXL13, RASGRP1, CWC22, YPEL1, POGLUT1, NPEPPS, LY6K, SEM1, HECTD4, UBD, CATSPERG, MAGOH, C5orf34, OSBPL3, MAP2K5, ICAM3, GSDMB, S100PBP, TMOD3, OR13A1, MALT1, PRSS16, SLC17A3, PXT1, SHISA5, TAL1, UGT1A1, DEAF1, TIMMDC1, ALOX5, ZNF165, ALOX15B, TMEM101, ERP29, FPGT, EIF5B, SETBP1, SPEM2, JADE2, UPK3A, OSBP2, CYP4V2, MCM3AP, HERC4, ZSWIM8, NOTCH2, RGS14, RPTOR, BAG6, MACROD1, TNKS2, HYAL2, SLC12A4, NAV1, EYS, LAMTOR3, CHST6, OGFOD2, NKX2-3, YY1AP1, HLA-A, RARB, CCNL2, HOXB2, RHCE, SPOCK1, FHIP1A, ADGRL2, RANGAP1, PHB1, CREM, NDUFA13, ABCG8, MPZL1, CBX5, HLA-DMB, LRRD1, EFNA5, VWC2, SMAD3, H1-5, SLC39A7, PRDM4, NRN1L, C2, ESR1, LSM4, KNTC1, C6orf15, PEPD, CCDC71, CAMTA1, ZBTB4, MYADML2, MRM1, RAB29, SPDEF, HAPLN4, SERPINA10, LMO3, ZC3H8, CUL2, PSORS1C2, DMWD, PHF2, COPS5, RORA, TOMM22, AMT, HSPA1B, CTRL, TM6SF2, NR1D1, BIRC6, TMEM258, LCTL, TAPBP, INKA2, DNMT3B, GMPPA, ATP6V1C2, ENTPD7, PIAS2, RBBP8NL, EXOC4, IRGM, H1-1, PLCE1, C11orf87, PROX2, ANKRD31, HLA-G, SHANK3, ERBB2, CYP20A1, SIK3, CFAP65, PRDX5, TRIM23, POLR2A, AHNAK2, KIF21B, AUH, VEGFB, CAPSL, H4C1, ANO1, PCGF1, TRIT1, JAK2, GOLGA1, SOX5, GPANK1, CCDC87, RAB11FIP4, RIOK3, TTC12, DCAKD, TRIM31, EML5, CCL2, STT3B, TRAT1, CXCR5, WNT3, SPTA1, SCGN, PRRC2A, TSHZ2, PHLDB1, INSL4, PKLR, NEK6, SPATA31H1, EBF3, ATXN2L, ITGB8, TRIM29, ARL14, HOXB3, HDHD2, DPEP2, NKAPL, KLHL26, NEURL1, LTA, NHSL3, CC2D2A, RABEP2, MCM9, RASSF5, SNRNP27, STK38L, SPDYE5, CD58, RNF168, PJA2, KNOP1, RBM33, MARK4, CRLF1, CPNE3, ERAP1, SNF8, FXN, SLC30A3, AREL1, ADARB1, GRHL2, KCNK3, BTN2A1, SPAST, EIF2B2, INTS11, ACAP3, MED24, NFKBIL1, ZNF641, IRAK1BP1, CHST10, HCN1, PPFIA2, CCDC86, SULT1A1, PPP1R16B, OTX2, ONECUT3, FOXF1, IER3IP1, TNFSF15, PPP3CA, TOB2, GIP, ALDH18A1, NME4, TAP2, TNIP1, ADD1, KDM2B, PHF7, SLC35G6, EEF1AKMT3, AUP1, CDCA2, IFI30, DGKZ, LACTB2, PCDH9, RPS6KA4, GPR65, SMAP1, IZUMO1, INTS3, SYNDIG1L, KCNQ5, PSMD1, RNF145, PHACTR3, CFAP43, IL12RB2, MANBA, GPX7, EMID1, MCCD1, DNAJC2, ABT1, SMAD7, ORMDL3, BSN, CCND3, FST, CCM2, TFAM, CELA3A, TLR9, PTPN14, TAF12, EIF2S2, CUL3, TCF4, ZC3HAV1L, IRF5, ZNF391, CNGB3, SLC26A5, DENND1A, COMMD7, HLA-F, SF3A2, TMOD2, FOXP1, SMYD3, SAMD5, LMNA, GRID1, SLC22A7, POC5, NUPR1, DCC, HCN4, NBEAL1, MTERF1, CCNT1, FBXW11, GALNT16, SEMA3G, KIR3DL1, PTDSS2, AGPAT1, HLA-DQB1, HYAL3, FAM120A, FDPS, TSNAXIP1, HTT, INAVA, FRRS1L, WDR82, RPS26, ZCCHC4, LAMB1, POLK, DOCK10, HARBI1, DNAH1, GATB, GSTO2, PPP6C, RPS18, ZPBP2, FAM53C, SMPD3, BRAP, EBF2, PFN2, VARS2, AXIN1, CNTF, RANBP17, YLPM1, HLA-DPA1, ANAPC4, MRTFA, DCLK1, IL2RA, ZNF789, MOV10, GJA5, SLC14A2, NFKBIA, TMEM50A, CAMK1D, SCHIP1, MICA, LMOD1, MED13, H4C13, FAM186B, IQCK, CACNB2, TENM2, DPYD, NOL4L, ITGB3, CCDC14, LMF1, RAB11FIP3, LIN28B, UGT1A10, PPIL2, AP2B1, RPL3, FAM120AOS, SLC9B1, YWHAB, TBC1D10B, CHSY3, H4C3, JAKMIP3, C1QTNF7, CACNA1S, FGF18, ANP32B, AFAP1, NEK9, PITX3, ALX3, LPL, NELFE, C2CD4A, IKZF3, GABRB2, OASL, LSM2, SERPINC1, H2AC12, RASL10B, MYT1, TFAP2B, HSPA1L, PTPN1, CRB1, PAFAH1B2, TMEM120B, PPP1R18, ZNF366, OPRD1, ESPN, AFF3, SUFU, NUTF2, ETV5, TM7SF3, NUDCD3, LCAT, VPS13C, ATG16L1, WHRN, TEX10, SIDT2, UGGT1, LONRF2, HABP4, RPRD1A, GPR137, CNOT12, SYT10, ZSCAN12, HLA-DPB1, MYT1L, HLA-DQB2, CABP1, RMC1, HOXB6, CD226, FYN, GDF15, TMEM175, PCLO, SPPL3, THEM6, ZC2HC1A, SLC30A6, DBN1, ETV6, ZSCAN23, RERG, NPLOC4, GPR149, PLCB3, ZBTB5, SLFN14, MAMSTR, POMC, DTYMK, CCDC157, TAFA1, IL18R1, TMEM59L, AXIN2, FBXO36, LGR4, TUBB, RPL18, COQ10B, LARP4, C19orf38, GDNF, SACK1D, STX17, C17orf58, ZKSCAN3, BPTF, DDIAS, RCC1, ARHGEF26, KLRD1, NCAM1, CSMD3, HLA-B, NISCH, TRIM54, CPSF4
